Source: Rummagene, which extracts columns of genes from supplementary tables. Genes are given as human symbols even where the study used another organism, and not in the table's order.

Genes (63): CYBRD1 SLCO1C1 HGF SLC7A11 SLC39A12 RPL21 PRSS35 ATP13A4 POLR3G VTI1B APOE H4C4 GPR37L1 EFEMP1 HEPACAM H4C3 CRB1 ELOVL2 TPD52L1 DDIT4L OR52N5 SLC7A2 TMT1A MEGF10 AQP4 HEPH NOTCH2 PRELP MLC1 TMEM47 TAF1A IL17RB NHP2 TST SSPN AGT SLC1A3 GJA1 AXL SLC44A2 SYT15 SLC16A9 ATP1A2 GJB6 ETNPPL BMPR1B TLR4 TGFB2 KRTAP8-1 TECRL CLDN10 SELENBP1 OR4D5 HSD17B6 DDIT4 SLC4A4 STK17B TPP1 TLCD1 SDC4 NAB1 H4C1 SLC15A2
Column: mp2016195x5.docx-0-Gene
Caption: Click here for additional data file

Genes (7): ELOVL2 TMT1A SLC39A12 SLCO1C1 RAPGEF1 H4C1 ATP13A4
Column: mp2016195x7.docx-0-Gene
Caption: Click here for additional data file

Genes (53): GRAMD1C OR52N5 GJB6 CYBRD1 EDNRB TGFB2 SLC15A2 ELOVL2 BMPR1B GJA1 FGF2 EFEMP1 PRAMEF7 NOTCH2 IL17RB RANBP3L AGT TLR4 ETNPPL SLC1A3 H4C1 PON2 SELENBP1 PRSS35 GPAM SLC39A12 H4C6 SLC16A9 RFTN2 ATP13A4 TMT1A GPR37L1 SLC4A4 TP53BP2 SLC7A11 KCNJ10 H4C3 CLDN10 MT1X STK17B RAPGEF1 SSPN MT4 TPP1 HSD17B6 AQP4 GABRG1 H4C4 HGF SLC7A2 PCBP2 SLCO1C1 GLIS3
Column: mp2016195x4.docx-0-Gene
Caption: Click here for additional data file

Genes (19): SLC4A4 BMPR1B SLC15A2 HSD17B6 SLC1A3 STK17B ATP13A4 SLCO1C1 SLC7A2 HGF IL17RB CYBRD1 TLR4 OR52N5 SLC39A12 H4C1 TMT1A GJA1 CLDN10
Column: mp2016195a.nxml--All
Caption: varied in the schizophrenias before and after it was dissected in MRDS and non-MRDS (**Table 2**)  Genes for which levels of mRNA in BA 9, when compared with controls, differed at the level of P<0.01 and a ±Δ0.2-fold in the syndrome of Sz as a whole as well as in MRDS and non-MRDS (All), in schizophrenia and MRDS (Sz+MRDS), schizophrenia and non-MRDS (Sz+nMRDS), MRDS and non-MRDS (MRDS+nMRDS), schizophrenia only (Sz), MRDS only and non-MRDS onlyBBOX1GEMC1GPR125HSPD1LBRLGR4LIFRMDM4MT1MMT4PXMP4RALGAPA2RHOQRPL14SMAD4VDAC3

Genes (18): TPP1 H4C4 GPR37L1 SELENBP1 H4C3 NOTCH2 ETNPPL EFEMP1 ELOVL2 TP53BP2 AGT TGFB2 SLC7A11 SSPN SLC16A9 PRSS35 AQP4 GJB6
Column: mp2016195a.nxml--Sz_MRDS

Genes (8): PRAMEF7 PCBP2 RAPGEF1 GRAMD1C PON2 MT1X RFTN2 KCNJ10
Column: mp2016195a.nxml--Sz_nMRDS

Genes (8): H4C6 GABRG1 GPAM RANBP3L FGF2 GLIS3 MT4 EDNRB
Column: mp2016195a.nxml--Sz

Genes (24): RPL21 CRB1 TLCD1 POLR3G DDIT4L NHP2 KRTAP8-1 MEGF10 VTI1B SDC4 TMEM47 MLC1 NAB1 SLC44A2 AXL ATP1A2 DDIT4 OR4D5 TECRL SYT15 TAF1A HEPACAM APOE PRELP
Column: mp2016195a.nxml--MRDS

Genes (16): LBR VDAC3 RHOQ LIFR GMNC MDM4 BBOX1 HSPD1 ADGRA3 MT1M RALGAPA2 MT4 SMAD4 PXMP4 RPL14 LGR4
Column: mp2016195a.nxml--nMRDS

Genes (34): HSPD1 RALGAPA2 OR52N5 CYBRD1 PXMP4 VDAC3 GMNC RPL14 GRAMD1C STK17B TST LGR4 KCNJ10 SLC7A2 IL17RB BMPR1B CLDN10 PON2 SLC4A4 RFTN2 PRAMEF7 HSD17B6 RAPGEF1 MDM4 HEPH H4C1 BBOX1 ADGRA3 LIFR MT4 RHOQ PCBP2 HGF LBR
Column: mp2016195x6.docx-0-Gene
Caption: Click here for additional data file

Genes (9): TMT1A RAPGEF1 GAPDH H4C1 ATP13A4 PPIA ELOVL2 SLCO1C1 SNCA
Column: mp2016195x3.docx-0-Target_Genes
Caption: Click here for additional data file

Paper: PMC5794886
